Paper: PMC10739704
Source: Rummagene, which extracts columns of genes from supplementary tables. Genes are given as human symbols even where the study used another organism, and not in the table's order.

Column: 41598_2023_50039_MOESM10_ESM.xlsx-Sheet1-Gene_Symbol
Caption: expression data, we identified the top 100 genes associated with LIPT2 expression (Supplementary Table **3**)  Supplementary Table S3
Genes (66): ALG3 ARHGEF39 C2CD3 C2orf15 CABLES2 CHRAC1 CNOT11 CNOT7 COA4 CSTF1 CTU1 DDIAS EMSY FBRSL1 GATC H2AX H4C3 KCNE3 MECOM MRPL3 MRPL48 NR2F6 OST4 OTUB1 PARS2 PCNX3 PEDS1-UBE2V1 PLAGL2 POLD3 PPME1 PRKCI RAVER1 RBM38 RCN2 RHNO1 RNF169 RNF26 SAMD10 SINHCAF SLC29A2 SLC30A6 SLC45A4 SMAD6 SNRPA SOX17 SPCS2 TAF4 TGIF2 THAP12 TIMCC TMBIM4 TMEM179B TMEM185B TMEM238 TMEM248 TMEM69 UCP2 USP28 UVRAG WDR77 WT1 XRRA1 YDJC ZNF503 ZNF628 ZSWIM1
